Paper: PMC11604217
Source: Rummagene, which extracts columns of genes from supplementary tables. Genes are given as human symbols even where the study used another organism, and not in the table's order.

Column: elife-100433-fig2-data3.xlsx-Tabelle2-gene_name
Genes (62): ANTXR1, BCL2L1, BIRC2, BIRC3, CAMP, CASP1, CASP4, CASP8, CCL2, CHUK, CXCL1, CXCL2, CXCL3, ERBIN, GBP2, GBP3, GBP5, GPRC6A, GPSM3, IKBKE, IL18, IL1B, IL6, IRGM, ITPR1, ITPR3, JAK1, JUN, MAPK10, MAPK12, MAPK9, MCU, MEFV, MFN1, MYD88, NAMPT, NEK7, NFKB1, NFKBIA, NFKBIB, NFKBIZ, NLRP12, NLRP3, NOD2, P2RX7, PLCB3, PLCB4, RBCK1, RHOA, RIPK1, TAB2, TANK, TBK1, TLR2, TNF, TNFAIP3, TRAF6, TXN, TXNIP, TYK2, VDAC2, XIAP

Column: elife-100433-fig2-figsupp1-data1.xlsx-Tabelle1-gene_name
Genes (72): AIM2, ANTXR1, BCL2L1, BIRC2, BIRC3, CAMP, CASP1, CASP4, CASP8, CCL2, CHUK, CXCL1, CXCL2, CXCL3, CYBA, ERBIN, GABARAPL1, GBP2, GBP3, GBP5, GPRC6A, GPSM3, HSP90AA1, IFNA13, IFNA14, IKBKE, IL18, IL1B, IL6, IRGM, ITPR1, ITPR3, JAK1, JUN, MAPK10, MAPK12, MAPK9, MCU, MEFV, MFN1, MYD88, NAMPT, NEK7, NFKB1, NFKBIA, NFKBIB, NFKBIZ, NLRC4, NLRP12, NLRP3, NOD2, OAS2, P2RX7, PLCB3, PLCB4, PRKCD, RBCK1, RHOA, RIPK1, TAB2, TANK, TBK1, TLR2, TNF, TNFAIP3, TRAF6, TRPM2, TXN, TXNIP, TYK2, VDAC2, XIAP

Column: elife-100433-fig2-figsupp1-data2.xlsx-Tabelle1-gene_name
Genes (27): CCL2, CCL22, CD14, CD200R1, CD36, CD63, CD68, CD80, CLEC7A, CSF1, CXCL2, IL1B, IL1R1, IL6, IRF4, ITGAM, ITGB2, LGALS3, MARCO, NOS2, PDCD1LG2, PPARG, PTPRC, STAT6, TIMD4, TLR2, TNF

Column: elife-100433-fig2-figsupp1-data3.xlsx-Tabelle1-gene_name
Genes (103): ADCY4, ADCY7, ADCY8, AKT3, ARRB1, ARRB2, BCAR1, CCL11, CCL17, CCL2, CCL20, CCL22, CCL24, CCL25, CCL28, CCL3, CCL4, CCL7, CCL8, CCR1, CCR4, CCR8, CCR9, CDC42, CHUK, CRK, CXCL1, CXCL10, CXCL11, CXCL12, CXCL13, CXCL16, CXCL2, CXCL3, CXCL5, CXCL9, CXCR1, CXCR2, CXCR4, CXCR5, CXCR6, DOCK2, ELMO1, FGR, GNAI2, GNAI3, GNAQ, GNB1, GNB4, GNB5, GNG10, GNG12, GNG13, GNG2, GNG3, GNG8, GNGT2, GRB2, GRK3, GRK4, GRK5, GRK6, HCK, ITK, JAK2, KRAS, LYN, MAP2K1, NCF1, NFKB1, NFKBIA, NFKBIB, NRAS, PIK3CD, PIK3R1, PIK3R2, PIK3R3, PIK3R5, PLCB3, PLCB4, PPBP, PREX1, PRKACB, PRKCD, PRKCZ, PTK2, RAC1, RAC2, RAC3, RAP1A, RAP1B, RASGRP2, RHOA, ROCK2, SHC2, SHC3, SHC4, SOS2, STAT3, STAT5B, TIAM1, VAV1, VAV3

Column: elife-100433-fig2-figsupp1-data4.xlsx-Tabelle2-gene_name
Genes (21): AHR, BTLA, CCR4, CD2, CD247, CD27, CD28, CD4, CD44, CD5, CTLA4, ENTPD1, IL1R1, IL21R, IRF4, LCK, PDCD1, RORA, RORC, STAT3, TNFRSF9

Column: elife-100433-fig2-figsupp1-data5.xlsx-Tabelle1-gene_name; elife-100433-fig4-data3.xlsx-Tabelle2-gene_name
Genes (53): AKT3, BCL10, CARD11, CD247, CD28, CD3D, CD3E, CD3G, CD4, CD8B, CDC42, CDK4, CHUK, CTLA4, FOS, FYN, GRB2, ITK, JUN, KRAS, LAT, LCK, LCP2, MALT1, MAP2K1, MAP3K8, MAPK10, MAPK12, MAPK9, NCK1, NFATC1, NFKB1, NFKBIA, NFKBIB, NFKBIE, NRAS, PAK3, PAK6, PDCD1, PIK3CD, PIK3R1, PIK3R2, PIK3R3, PPP3CC, PPP3R1, PTPN6, PTPRC, RASGRP1, RHOA, SOS2, TNF, VAV1, VAV3

Column: elife-100433-fig3-data1.xlsx-Tabelle2-gene_name
Genes (24): CCL2, CCL22, CD14, CD200R1, CD36, CD63, CD80, CLEC7A, CSF1, CXCL2, IL1B, IL1R1, IL6, IRF4, ITGAM, LGALS3, MARCO, NOS2, PDCD1LG2, PPARG, PTPRC, STAT6, TLR2, TNF

Column: elife-100433-fig3-data2.xlsx-Tabelle2-gene_name
Genes (66): ADCY4, ADCY7, BCAR1, CCL17, CCL2, CCL20, CCL22, CCL25, CCL28, CCL3, CCL4, CCL7, CCL8, CCR1, CCR9, CDC42, CXCL1, CXCL10, CXCL11, CXCL12, CXCL13, CXCL16, CXCL2, CXCL3, CXCL5, CXCL9, CXCR1, CXCR2, CXCR6, DOCK2, FGR, GNAI3, GNB5, GNG12, GNG3, GNG8, GRB2, GRK3, GRK4, GRK5, ITK, JAK2, KRAS, MAP2K1, NCF1, NFKB1, NFKBIA, NFKBIB, NRAS, PIK3CD, PIK3R3, PLCB3, PLCB4, PPBP, PRKCZ, RAC1, RAC3, RAP1A, RAP1B, RHOA, ROCK2, SHC2, SHC3, SHC4, SOS2, STAT3

Column: elife-100433-fig4-data1.xlsx-Tabelle3-gene_name
Genes (19): AHR, BTLA, CD2, CD247, CD27, CD28, CD4, CD44, CD5, CTLA4, ENTPD1, IL1R1, IRF4, LCK, PDCD1, RORA, RORC, STAT3, TNFRSF9
